Paper: PMC3917141
Gene lists read by software from the paper's tables and supplementary files (Rummagene). Names were converted to human gene symbols, whatever the organism studied; row order is not kept.

Column: nihms548711.nxml--Gene
Caption: just a few genes are associated with baseline HbF, including several SNPs within BCL11A (**Table 2**)  SNP Polymorphisms Associated with HbFARG1ARG2BCL11AFTL1GLP2RHAO2HBBHBEHBS1L-MYBNOS1OR51B5/B6OR51B6SAR1A
Genes (10): ARG1 ARG2 BCL11A GLP2R HAO2 HBB HBE1 NOS1 OR51B6 SAR1A
